Paper: PMC5466984 (part 1 of 2)
Source: Rummagene, which extracts columns of genes from supplementary tables. Genes are given as human symbols even where the study used another organism, and not in the table's order.

Column: Table_4.DOCX-0-Gene_symbol
Caption: We further screened the top-20 genes in each pattern (Figure **4**)  Click here for additional data file
Genes (11): VNN2, ACSL4, ALDH1L2, POSTN, MMRN1, CLU, HMMR, RBM11, SLC4A7, SLC17A2, NTS

Column: Table_3.XLSX-LMH-Unnamed_1
Caption: gene expression trends among the three samples (Figure 4A, Table 2, and Supplementary Table **3**)  Click here for additional data file
Genes (439): TYW5, CPNE4, MED14, OR6M1, CCN2, MTBP, ERCC8, IL37, PRB4, SEMA5A, MYO1B, IL17RB, RCAN2, INPP4B, ZFP2, BDH2, HOOK3, ZNF84, RTRAF, UQCRC2, ILDR2, BLTP1, ARHGEF38, SPATA6, CKAP5, DNAJB14, GPR85, FAM47E-STBD1, GABRA2, DCBLD1, RAD54B, CYP26A1, OR2K2, CER1, GCNT4, VEZT, LACTB, TMEM207, SLC25A32, API5, TSPAN19, KLRF1, ARMC3, ZNF416, PHEX, RHOBTB1, HSPH1, OR52E2, EIF3E, DMGDH, DPP10, SPAM1, FZD3, SGPL1, MRPL35, TEAD1, FIGNL1, ADGRA3, OR5I1, PRSS58, DIP2B, GDAP2, IMPG2, FIGN, TMEM237, ZNF112, SMYD1, CPA5, OR1L3, EPHX4, FMO1, ZNF136, VIT, LRRC34, ZBTB21, ADAM23, GDE1, MID1, PRB3, TRHDE, MMS22L, CSMD3, SRSF7, VWC2L, SLC10A7, GIN1, TRMT5, CCDC14, TTC27, KCNJ16, HARS2, PRLR, TTC29, MTHFD2L, PKIA, OR4D1, YLPM1, CLK4, CTNND2, RABGAP1, EXT2, SCGB3A2, PRAMEF18, ETV1, LCA5L, APELA, CDK1, SRD5A3, MCTS1, KANSL1L, MCOLN3, MRPL42, TNKS, DTWD2, CARMIL1, PPA1, RACGAP1, PLPPR1, BTBD10, RC3H1, BTBD7, KCNS3, TPD52L3, ZNF285, CEP15, EIF2AK2, UBXN2B, ALG6, GK2, G2E3, IFT56, VPS45, RFC5, GPR149, TIA1, MDH1B, OAT, SLC7A13, CFAP91, NLN, TIGD2, EIF4E1B, SMIM15, HTR3C, RAB30, SHPRH, CFAP221, TDRD7, REXO2, RNF6, MAEL, SMARCAD1, CAPZA3, NAPB, CNKSR2, LRRIQ1, TAF1D, STK33, OR9G1, DYNC1I2, ANAPC4, ENO4, USP48, ANP32D, SPATA9, TRPM1, KLRD1, COG6, CCDC93, HMGCR, EEF1AKMT1, TMPRSS6, PIBF1, HNRNPA1L2, USP9X, PKP2, COL11A1, LUZP2, XPO7, HYAL4, MARCHF5, P3H2, WFDC2, SPINK7, MED6, SYDE2, ULK4, TAFA4, LEKR1, CYP2C8, BTAF1, PRB1, SCN1A, OGN, DCC, SCAND3, PPARGC1A, SERPINB7, ZNF546, LDAH, PANK3, ARHGAP29, COL19A1, NOVA1, WDFY2, TNFSF18, PRKAB2, CDCA7, SLC12A2, OR7C2, SC5D, RAD51AP1, TMEM182, ORC3, PDE11A, DTHD1, PSMC4, MRPL3, HELLS, CNTRL, CFHR3, MLLT3, CLK1, ELOVL6, GDAP1, OR10A6, SCYL2, SLC9B1, RCL1, NRK, TPR, AKR1C3, COPS8, ABRAXAS2, TAGLN3, CRB1, DBT, DCTN5, RALGAPB, KRTAP19-2, CASR, LTN1, IL1R2, WBP2NL, TDRD3, RELN, IL5RA, SLC24A5, RCN2, DYNC2H1, TSLIG3B, KLHL7, MTMR10, GLYATL1, PRKX, CD1A, SLC4A4, OR4K1, ENPP6, FAM133B, PEX2, RBM11, UMOD, ZNF280A, LRRC7, OR10A3, PANK1, CLDN1, DDX59, SUPT20H, SRP72, CDC23, LARP1B, ACADSB, OMA1, CCT2, VPS50, ZNF221, ZNF442, IFI44L, DENND6A, GPD2, POSTN, MMRN1, PSMD5, CNN3, ALDH1L2, EIF2S3B, VCAM1, TMEM98, AGTR1, OR7C1, CENPF, FASTKD3, ZNF737, NIPAL2, ACOX2, REV3L, KNSTRN, TLR10, TSTD2, BTBD3, SNX31, SAXO6, HOATZ, ZNF705A, ITGB6, CXADR, GAS2L3, LRRN3, HERC1, CDK14, OR4K5, ZNF45, LIPH, USP53, COL1A2, LMLN, SRSF12, ACP3, SUCLG1, DPH3, OR5D13, CD200R1, KRTAP24-1, PLCZ1, GLRA3, CLUL1, RBM46, ZNF461, NOL11, GYG1, SETD2, MS4A1, CLASP2, ESRRG, CEP128, ZNF518B, CHL1, THOC1, CACNB4, TAF1B, KRTAP20-3, DOP1A, PWP1, DYNC2LI1, LRP8, PPDPFL, MFAP1, DDIAS, ZNF732, BNIP2, LRRIQ3, PARD6G, TMEM100, SLC36A4, TNFRSF19, EYS, DNAJC10, FAM216B, SUCLA2, CCNB1, FGF7, HGF, MRPL15, SLC2A2, CEP57, CLPX, FRAS1, HTR2A, NAIP, SNRPG, SCIN, RBP4, TARDBP, SSB, IGSF5, LMO7, ZNF717, EIF2B3, GNRH1, ABCB4, ZNF705G, HECTD1, ANKRD62, LPAR3, EYA1, UVRAG, NTS, TPK1, MTMR2, KLF12, PIWIL1, DPH6, TSEN15, VSTM5, SCN2A, IL23R, PSMD12, MFAP5, SLC25A12, SMIM14, EFCAB7, OR2L13, AGAP4, THADA, RASL11B, SLC41A2, H2AZ2, STRBP, MBIP, ATP13A4, STXBP5L, NOP58, PDLIM5, SH3RF1, GPR65, CALU, ADSL, CP, RNF212B, KPNA2, NOL8, MATN3, BIRC6, ANKRD10, TMEM14C, HAPLN1, LRIG3, IL31RA, PM20D1, CD180, RALGPS2, IL36R, DDX18, TLK2, CAB39L, REPS1, SESTD1

Column: Table_3.XLSX-LHM-Unnamed_1
Caption: gene expression trends among the three samples (Figure 4A, Table 2, and Supplementary Table **3**)  Click here for additional data file
Genes (334): GPATCH2, LEAP2, MRPS30, MOAP1, CCNC, AEBP2, POLR2D, RTCA, MTFR2, AIM2, TMOD2, CHST7, HAUS2, COL12A1, NKX2-6, MS4A4E, ZDBF2, GFM1, KIF18A, CDC40, PDGFC, NKTR, PIGA, GMDS, COX11, RDH11, NAA25, MACIR, MTRR, MMADHC, TATDN3, METTL6, AKIRIN1, PDHA2, BKGD, MILR1, OLAH, ARMC10, NDUFV3, CHAF1B, ITGA1, AS3MT, ZNF644, CNOT1, UFC1, SLC35B4, ZNF778, DDHD1, FTO, FAM47B, RNASE4, ENPP5, KRTAP4-12, TMEM33, NUP37, ZC3H8, VTCN1, PM20D2, GSPT2, SMCHD1, GABPB1, DMXL1, RAB29, ASCL4, CACNB2, ANXA13, FABP7, MGA, ZBTB11, AADACL4, CCZ1, HMGN2, DNAL1, ZCCHC12, NSMAF, ZMYM4, ZNF430, SKA1, S100B, SNX24, AP2A2, PUDP, TMPO, NDUFS1, C9orf153, LRRC28, KANSL2, MRE11, ABI3BP, IBTK, TNFSF9, CCDC15, NVL, CDC73, RABGGTB, KRR1, TMED2, SLC9A7, OR6X1, SLC38A9, DECR1, CGA, REPS2, OSBPL6, ABCF2, ADH5, ZC3HAV1, MMP16, LIAS, KCNH5, STK38L, BMAL1, CDKAL1, ADAM28, TM9SF3, GABARAPL1, H3-5, SCO1, ME3, ZNF69, SGIP1, TPH1, GNPDA2, RBBP9, UTP20, ZNF684, SUZ12, AASDH, DROSHA, RELCH, MBD4, H3C6, SLC30A6, HPGD, FEZ2, PRAMEF10, PHF20L1, PRKAR2A, GTF2H2, ITGA6, UBE3C, DPH5, KLHL11, FMOD, ABHD1, TSNAX, SPATA1, TDRD6, VAT1L, IFT22, PRPF39, DEFB119, ATMIN, RPP25L, DENR, CENPL, ZNG1B, SNTG1, MOCS2, GPR6, NCEH1, ADGRG6, GTF2E1, NPHP1, HSPA4L, CASP9, RTCB, SLC35F1, L3HYPDH, CCP110, TASOR2, MARS2, EMC1, POP1, RWDD4, IL40, NAF1, SRRD, HMGCL, VPS26B, FAM234A, MCMDC2, GNPNAT1, MACC1, ZNF256, ST6GALNAC5, ZNF571, KCTD6, TMEM67, TYW3, PSMB6, AP4E1, ZNF606, RWDD3, ZNF770, SCAF4, TIMM8A, NAT2, ZNF449, MDM2, ARMCX1, USP42, NEBL, PAG1, YWHAQ, TOR1AIP1, AURKA, SFXN1, GLOD4, CEPT1, SPTLC2, PACC1, FNBP1L, VPS36, PA2G4, DYDC2, BTK, ITGA11, MRPS23, OR1N1, TP63, TARS2, CABP5, STX3, ARHGEF26, STX7, TMA16, CWF19L1, PRKAA1, YAE1, ZNF226, C9orf85, MT-ND3, SNRPA1, WDR19, RXFP1, GLCCI1, VWA8, DUSP11, SENP6, GINM1, ZNRF4, KIAA0586, ZNF780B, CLDN12, AGO3, FAM90A23, FAM161A, IRF2, CLEC2D, CNTN1, ZNF506, RAD51B, SIX1, KIAA1143, KCTD9, TARBP1, NXNL2, EXOSC2, MAP1LC3B2, PPHLN1, EPB41L4A, DAPK2, EIF3J, AP1AR, ORC6, RINT1, ASCC3, UBE2S, ZNF485, TEX15, RGS5, WDR41, ATF7IP2, KCTD13, EDDM3A, CSTF1, EMC4, C2orf92, TMEM245, OXCT1, LIPF, KNTC1, PTBP2, KIAA1191, PSMB2, RBM48, FAM156A, CGRRF1, SAMD9L, HYAL1, PSMD10, DOCK7, TMTC3, TMEM97, WNK1, EXTL2, LZIC, COPS3, MARCHF3, WDR70, POLG2, HAUS1, OR52I2, F3, GINS1, GDNF, SUV39H2, OTULIN, HDX, OR52A1, MSS51, ZNF121, TASOR, METAP2, INIP, SLC1A2, ZNF286A, NOXRED1, ATM, CRCP, FAM81B, STEAP4, VKORC1L1, ZIC3, FIG4, EHF, GREB1L, TMEM64, MRPS21, DEFB112, PYHIN1, MED27, BRDT

Column: Table_3.XLSX-MHL-Unnamed_1
Caption: gene expression trends among the three samples (Figure 4A, Table 2, and Supplementary Table **3**)  Click here for additional data file
Genes (647): TTLL10, SETD6, MLLT11, BCKDK, STARD3NL, APC2, GMEB2, NKAP, MLH1, FBXL18, UBQLN2, AKR7A3, SPATA31A7, TRIM65, HLA-DQB1, FAAP20, RFX1, HSPBP1, TMEM106B, KLHL34, CEP68, PWWP2B, ACOT8, B3GNT8, TTYH3, CCDC71, ZNF628, CHLSN, FOXD4, SLC2A8, CHST13, SSNA1, SLIRP, LUC7L, TAC4, RXFP3, MPST, ZNF74, FBXW5, SERTAD2, RPL12, PHKA2, CCDC78, RABAC1, ITPRIPL2, RBM3, BHLHE40, DIO1, FOXRED2, PRMT2IP, C15orf40, PCSK4, IRF7, UQCRH, SOWAHD, H1-5, GAPDH, HACL1, CCDC74B, ADRA1D, ARL11, MATK, H2AC11, SYNGAP1, ZNF621, GPR132, VAPA, EID2, EXOG, FAM120AOS, KCNE1, ST6GALNAC2, CXCL16, PKD2L1, NUCLEOLIN, MT-CO3, NFX1, F12, RBMXL3, DCK, B4GAT1, GPALPP1, MLNR, ZNF329, MRPL41, ADAT3, TMEM126B, YDJC, KRTAP5-9, MORC4, DEDD2, CILP2, POR, SOX17, SP8, VPS28, KCNG2, LTB4R2, C19orf67, POP7, SYAP1, CBX4, ZNF689, TAS1R3, C6orf47, RBM24, HOXC13, ANTKMT, RXFP4, PRDM12, NOA1, RUFY1, ZNF598, ANO8, TRAPPC5, MAP10, TMUB1, SEC23A, GOLM2, DIABLO, EHD2, CBX6, LGMN, VSIG10, NCBP2AS2, OSCAR, TMEM184A, EPS8L1, ZNF467, TBL1X, HAND1, MAP4K3, CTPS1, ATOH1, RPP14, PANX2, CTSC, LRWD1, GMNN, PELI2, CHM, NTN3, TDP2, H1-7, PHTF1, DNASE1L1, WHRN, SLC16A3, ESRRA, SOX18, MRPL17, DAPK3, RPL35, C1orf35, GMPR2, SNX18, SH3BGR, CERCAM, IRS4, YIPF3, TAF1, SLC18A3, ZNF263, NPAS1, NYX, TMEM121, NUDT2, ZNF212, ENC1, CHTF18, COPS4, ADCY3, FFAR3, H2BC12, SLC35A1, AJM1, GRB2, TM6SF1, CFAP410, PIGM, DCAF12L2, LST1, RTL8A, BICDL2, ATN1, MTHFR, NUP54, NHLH2, THEMIS2, CXCL3, PROB1, MCCC1, TADA1, MRPS15, FBXL14, IRF2BPL, TMEM187, WDR4, TVP23B, SLC35E4, F2RL3, TNFSF12, EIF4G2, CAPN15, HSPA12B, CCAR1, CDKN1A, SHKBP1, PTCHD3, IBA57, SLC31A1, POM121L12, ARSD, BHLHE23, ANKS3, POM121, FNDC10, LTB, LGALS1, GIPR, ATG4A, CCDC85B, EMILIN1, SERTAD3, EXOC3L1, PGAP2, CDIPT, LRRC25, ZNF266, STX4, ATL3, ACTMAP, GP5, ANKIB1, UQCC4, PML, RNF44, FOXD4L4, MSX1, BTBD17, ORMDL1, FBXO11, SEMA4B, RUSC1, FHIP1A, RPUSD2, H1-4, COMMD4, SHCBP1, MT-CO1, BBIP1, XPO4, LRRN4, BCAP31, TMED9, RAB6D, DDTL, FAM219B, ZAR1, NUBP2, CHMP2A, SOX14, KPNA4, AMN, TACSTD2, GPR25, RALBP1, HELZ2, TUSC1, KRTAP21-2, DNAAF2, HELT, OR4C45, STAC2, RTL8B, KIAA2013, WDR83OS, FLNA, METTL26, ITGB1BP2, RFC2, PRR11, FOXD3, HAUS3, NGRN, CDK6, SLC34A1, FBXL22, CRB3, RFWD3, FYTTD1, KCNJ2, INSM2, BARX1, ZFP91, UNC13D, PPP4C, RBM15, PHETA2, FFAR1, KLHL31, MT2A, S100A4, RAB3D, MAD2L1BP, KLF11, ANAPC15, MED26, IRF2BP1, LRFN4, CYTH2, HNRNPD, ZNF808, BORCS8, SFXN4, UFSP1, C5AR2, DLX2, ZNF747, FAM185A, ITGAL, ENTREP3, TMEM170A, CYP20A1, SSTR4, PDE7B, RPL9, YJU2B, KCNK4, UBE2O, STPG3, PTTG1, MRPL55, AHR, NPBWR1, RPL22L1, C19orf73, MPV17L2, APBA2, TCF24, MED12, TLX2, SAXO2, TSSC4, MGAT2, MSANTD3, ADORA2B, SSH3, TFDP3, ECH1, SLC38A2, PSMD8, ZNHIT2, ROPN1B, SLC32A1, NCKAP5L, MESP1, GYPB, MCIDAS, GSC, USHBP1, BTNL9, INKA1, GSX1, BCLAF1, NIPSNAP2, KLF4, CENPI, FUT4, CUL5, FADS3, ANKRD54, SOX3, FANCF, POT1, FZD9, LRRC14B, HHEX, EZHIP, ARF6, NMD3, C1QL4, C6orf62, MSANTD4, YIPF4, SACK1D, WDR5, HS6ST2, FUT1, UFD1, UBAP1L, ZNF692, PTBP1, METTL25B, PMPCA, GNB1L, RNF39, JMJD8, NSUN5, HSH2D, TMEM185B, CDC34, FAM229A, CRBN, FBLL1, SLC5A8, AGPAT2, SAPCD2, ATAD3A, ZNF837, UQCC3, THBD, MCRIP2, REM1, SUDS3, KLC2, SLC33A2, ATF4, AKTIP, ZXDA, NME4, MYADML2, MICALL2, HPSE, HYOU1, TCIRG1, CHRM4, ABR, NUDT16L1, AFG2B, PEX6, AVPI1, KCNA3, KAT14, RNF146, PCSK1N, MTO1, TSSK6, C6orf118, LDOC1, SCN4A, CHRNA4, BRICD5, TIGD3, ADAMTS17, DHRS4L2, FMO4, CDKN3, MT-CO2, GTF2IRD2, BOLA1, ANKRD16, NRTN, TIMM10B, SSR4, TTC9B, FBRSL1, SLC10A3, KLHDC2, WDR76, DIPK2B, TMEM11, DUSP6, EIF4H, GALNT1, GALNS, PDGFD, HLX, NBPF26, SLC35H1, PDHA1, DENND10, PRKRIP1, PSMG1, FBXW9, DBX1, MPLKIP, HS3ST3A1, NARF, HJURP, C10orf71, TNK1, MYD88, FBXL12, TRADD, TEC, LRRC57, GPX4, XXYLT1, DLST, LACTBL1, P3H4, TYMP, FZD1, FOXF2, EXOC3L4, FAM90A10, CASKIN1, DCXR, CCDC120, ARL2, KRTAP9-1, FSTL3, CAPN7, CRCT1, SLCO5A1, CT47B1, SFRP2, C1RL, BTBD2, PTCRA, ABCC8, NFIX, IFITM10, FRMD8, CIAO2B, TLR7, OTX1, ATRIP, SIGMAR1, LRRC45, HPDL, CKLF-CMTM1, ACY1, TAFA5, ZNF335, ENKD1, RAB5B, UNC119B, CIAO1, MT3, SDR39U1, KDM5C, NDUFB1, BRPF3, ZNF703, CLDN23, MTHFSD, PSPN, SEC11A, DHRS13, RPL10, MOCS3, HMGB2, RHOB, SLC12A9, NUTM2D, DRAM1, ARHGDIA, FBXL19, UNG, KRTAP1-5, KCNJ18, CYSLTR1, ZNF501, CHAMP1, PLEKHG6, ZNF580, ASCL2, H2AC25, KRTAP1-1, NGB, GDF10, POU4F2, NQO2, TONSL, PIP4P1, C12orf57, PRR32, NUP88, ACTL7A, PNPO, GRB10, DDX39A, NOTCH1, CEBPA, RELL2, LSM3, ANXA8, AKNA, TAF10, MARCHF6, KRTAP19-3, PCDH8, RPL18A, RBM47, RPLP0, STEEP1, RAB39A, HMGB3, COX17, ZNF503, UBL5, KRTAP4-2, UPRT, TIGD5, SOD1, LENG8, ZDHHC2, OR2I1, PODNL1, C2CD4D, TSEN34, PLPP5, NAA20, PPP1R27, ARMCX4, VSIG1, NDUFB4, NUAK2, MAGEF1, SLC25A1, DIS3, IRGQ, SLC9B2, ZNF273, TRIL, ST3GAL6, NKX2-5, ACTRT1, GPR150, URAD, MROH6, EGR4, RUMY2, CISH, TSPO, RNF5, PHLDA2, SF3B5, ST3GAL1, GPR83, PRPF3, GPR135, SULT1A1, APBA3, PDGFA, SMIM10, GLRX3, SLC27A1, PIN1, SGCA, NPW, APMAP, NDUFV1, SLC49A3, MCAT

Column: Table_3.XLSX-HML-Unnamed_1
Caption: gene expression trends among the three samples (Figure 4A, Table 2, and Supplementary Table **3**)  Click here for additional data file
Genes (884): COX7A1, SHD, FAHD1, VAMP2, TBL2, PTPN4, CBX7, AKAP8L, CTSA, KRI1, ZNF653, LY6H, PLPPR3, MED29, ASPDH, NOP53, MTRES1, COASY, MGMT, LHX1, CRIP2, MAPKAPK2, FOXB2, NEUROD2, TPRN, SURF6, SBDS, GGN, EFNB1, ATG10, RPL36, C2CD4C, STK40, CYP4F22, CFAP73, VCX3B, C2CD2L, SMYD5, RCVRN, ADGRE5, SERTAD1, LY6K, ANKLE1, TECPR1, LANCL2, ZNF324B, FOXD1, TRABD, CEP295NL, CEBPB, SEMA4A, PSRC1, RELT, FGF16, FZD2, ANTXRL, TAOK2, RNASEK, NRSN2, ROPN1L, DHX8, MAP3K6, TBCC, TMOD4, DESI2, KLHDC7B, PKIG, STMN3, SMIM22, LRFN1, RHBDF1, COL16A1, NELFE, UBL3, ZNF687, PRDX6, CD247, TMEM41A, SHISAL2B, LYRM9, DLGAP4, EPB41L1, RPL19, SOCS2, PCNX3, PODXL2, PIF1, NIBAN2, MAP3K7CL, FIS1, H2AX, HES4, KLK4, FCGRT, POLR2E, RNF139, TACO1, CDKN1B, RAPGEF1, ALKAL1, CSGALNACT1, TRIM8, SNED1, RILP, SLC4A2, KRCC1, CDR2L, AQP12B, MKI67, APTX, STK39, REEP4, RPS6KA4, UNC5CL, EIF3G, ACRBP, OR14I1, TMEM158, SPNS2, SH3TC1, SEMA3E, PTCH2, LRRCC1, KCNE3, SEZ6L, ASCC1, CENPB, FAM43A, GNG11, MBNL1, GPR42, C1QTNF12, MUL1, ZNF274, ZCCHC24, ATXN7L3, ZC3H12A, GPR88, LCNL1, MVD, NECAB2, PKN3, IL18BP, IRGC, PCSK1, MYL4, SMPD1, NLRP6, YBX3, PALM, TRPM2, C10orf120, JRK, TH, ARMC7, SELENOF, CARD9, KIFC2, CDK9, H3-3A, TPM2, ADM, RASSF1, GLUL, PLEC, HDAC10, GPR101, CPLANE2, DAD1, MCRS1, RHBG, ARF4, VCX, CCDC200, NMI, SERINC2, SRGAP2, PRCC, TMEM92, C1orf122, MED16, MRFAP1, NHEJ1, FAM53C, OXER1, POLRMT, CCDC185, RNF14, CHD6, SELENOV, FAM76A, LMTK1, ALOX5, SNPH, BCAM, VIPAS39, LBH, DTYMK, PLPP4, FOSL1, HOXD9, KRT9, GSDMA, SPAG8, SAMD11, TNFAIP2, KCTD11, CSRNP1, RPL41, OR10H1, CDC42EP4, CEACAM4, CHST8, PLEKHH3, PRDM4, PRPF38B, IRX5, TLCD3B, BAIAP3, SAMD10, POLR1A, TBC1D31, IER3, HOXB7, SECTM1, BATF3, TRH, RPL11, PITX3, ARL6IP4, OAZ1, INO80C, SCRT1, NEFH, MAFF, CUTA, TSKS, H3C10, PLCD3, RASGEF1C, IER2, ADRB1, CEP250, ESPN, HGFAC, SLC39A2, IRX3, NINJ1, CDK16, DLGAP3, DGKZ, RPS6KL1, COBLL1, TEDC1, MYBL2, DUSP5, ZSCAN10, RAB20, SHQ1, BATF2, SCAMP3, NLRX1, BOK, VSTM2A, POU3F1, SLC29A2, SDHC, USP32, KIAA0930, SEMA7A, PLBD2, DOK7, VSTM2L, WFIKKN1, AZU1, PASD1, SMTNL1, CITED4, TXNDC16, MFN2, GNA11, APOBR, SSBP4, ALPI, RPS21, SEMA3B, NCS1, ELK3, TREML2, RPL18, EEF1A1, MED11, IER5L, FERMT1, H2AC6, FAM174C, C19orf12, ASNS, LMNB1, METTL1, NMB, MSRB1, CTXN1, POLR2M, SLC12A5, SH2B2, C11orf96, ZNF853, TNFRSF4, PAX1, RALY, CD37, LYPD4, TAPBP, TJP2, LCE5A, RRM2B, CLIP2, AKR1E2, YTHDF3, OR5B21, RBL1, CDH22, MYL12A, TMEM151A, RNF223, FOXD2, MAFG, MRFAP1L1, ARHGAP8, TTC38, PAIP1, RPS19BP1, MIDN, MEOX2, FOXE3, ENO3, GGT5, MXI1, EIF3K, FAM89B, C17orf67, RRM1, PRCD, POMZP3, PHF12, UBXN11, NAT9, CLPP, OAF, HTRA3, RPS9, NKX2-2, AKAP4, ZBTB7A, SIX2, STBD1, PRR35, ASB10, HIRIP3, MID1IP1, NUDT22, YJEFN3, SFXN3, EPS8L2, ABHD12, INSM1, LCE1C, ENHO, ATP6V1H, DBP, RARRES2, GADD45B, DYRK1B, SDCBP, LRRC8A, ANXA3, REPIN1, ZNF554, MEX3D, TMEM239, CNN1, PDE7A, BAP1, FASN, POGLUT1, RCBTB1, AWAT2, RNF19B, RGS20, SOX13, AGBL2, PPM1N, DHRS4, ANGPTL4, BCL9L, RACK1, PGA3, HDHD5, OR2T34, RPS6, CLDN3, RSPH10B, PRPSAP1, CIC, LRCH4, SDR42E2, ROGDI, NEUROD1, GABARAP, MICAL3, PTPN6, MAF, CGB7, BLOC1S3, FGFR3, EN2, AP5B1, RAB7A, YWHAZ, MLKL, ARSB, TRMT61A, CD74, NXPH1, INO80B, MXD3, TMEM107, OST4, RPS20, STON1, ANKRD24, MYO18A, FAM167B, DYRK1A, WWTR1, ZNF784, TCEAL6, TMEM219, PDLIM2, MAP1LC3A, MAD2L2, CYP4F12, SLC38A5, JPT1, PACSIN2, UNCX, PGA5, HMGA1, KLHL22, RPL34, CDC42BPB, SYT8, GARIN4, NLGN2, USF1, TRIM46, UBE2D2, STAT5A, SLC11A1, CFAP184, FLT3LG, BORCS6, MT-CYB, KLF1, PICALM, FAM20C, TMEM121B, SLC29A1, FRAT2, PDZD7, CTU1, UCP2, SLC35B3, GLIS2, CCDC97, SGCE, DOK3, CCNO, CARD10, PPM1F, CNGA2, TCHH, MDM4, EPOP, STX16, PIK3R2, HES7, RPL10A, SCGB2A2, LCE2C, TAF9, USP35, BCL2L1, MIS18BP1, CIRBP, COX6B2, STK10, UCHL5, NRARP, TGFB1, APEX1, TMEM50A, SKOR2, PLA2G4F, PPP1R15A, BIN3, GIPC3, ZBTB7B, LIMD2, OR51L1, ENTPD8, PPM1G, TUSC3, DAND5, SNRNP70, GAMT, BHLHA9, LTBP2, PPP1R18, ZNF79, LRPAP1, CFP, DPM3, EMX1, REEP2, SH3BGRL3, TLE3, NKX6-1, RNF187, MPIG6B, S1PR4, RPL8, MSI1, ZSCAN5C, IL17REL, H1-0, NUDT9, DENND6B, CIMIP5, RAD9A, SASH3, FCRLB, NFKBIA, BSG, RRP1B, EML3, HSPA6, AMOTL2, PPP1R14B, ATP6AP1, FGF3, PIM2, CDCA5, SH2D6, CEACAM3, RGS14, ZCCHC3, HLA-B, ROM1, OSBP, CKLF, CAMK2N2, ZNF579, MEF2D, SEMA5B, CMTM2, DRAP1, DMRTC2, PRMT1, ANO9, PDSS2, CDK5R2, PTPN23, CLDN9, SLC35C1, KLHL8, GPX1, SLC25A29, LMNB2, LMO2, MT-ND1, ECHDC3, IMPA2, H4C5, RBMXL2, HOXB8, SMG5, HDGF, SLC39A9, APOL2, TULP1, DACT1, CDKN1C, RASD1, PNCK, HSPA8, MEPCE, DRD4, PSD, TRPM4, H3-3B, PKN1, ABTB1, IDH3B, SLC43A1, ZNF169, FST, SAXO5, ACTR3B, SH3BP5L, ASXL3, SOX21, LY6E, FOXL2, ZBTB43, CITED2, SNX12, GRIN2D, HSD11B1L, TK1, CALR, ZNRF1, CARD19, PIGQ, RTKN, GET3, UBA52, MMP24, GMIP, RAC3, FXYD5, MRGPRE, RNF225, STC2, WNT5B, RAB10, HDAC2, IFI27L2, MYADM, SFN, RPL14, SYK, DACH1, OR10H5, CORO1A, GTF2IRD2B, KRT79, SPHK2, APOA1, GRWD1, KANK2, ZNF574, ERICH6, RHOG, NFIC, KCMF1, KIF17, KLHL33, CTDSP1, GJC2, ERI3, HSPB1, TRPS1, LY6L, UTF1, MARCKSL1, SOD2, PTDSS2, UPK3B, TIMM17B, VEGFA, ARHGEF9, JUN, NOG, LAD1, EIF3L, KLF6, SRRM2, CIBAR2, BEST4, TRAF7, SDF4, PHB2, BHLHA15, RIMS1, CD48, ADISSP, UPF3A, FNIP1, BICDL1, IGFBP6, DNPH1, CTF1, COTL1, CCR10, EOLA1, SPAG11A, PALB2, LUC7L2, RLN2, CNOT8, SNRPC, PKP4, CACNG7, CKB, FAM110A, ADCY7, OFD1, MPZ, MFSD2A, KCNN4, UNC93B1, RABL3, TSPAN4, MAGIX, MTPN, MAB21L2, TBX6, RHBDL1, CDK8, MKNK2, TXNL1, IBSP, ETV4, CDX2, ZNF385B, IL1RAPL2, ART5, ARID5A, CDKN2C, PTPN11, ZNF526, C20orf203, ATP2A3, SAMD15, HEXIM1, YTHDF2, OLIG1, AHNAK2, ETS2, ZNF646, MEX3B, HLA-A, KHNYN, BRPF1, BEGAIN, PNKD, GPC2, FASTK, DSN1, C16orf46, TSC22D4, SKOR1, PRRT2, IVL, CBX8, AMBRA1, ZDHHC1, CLEC11A, RIPK4, CCDC71L, RNF19A, INAFM1, STX10, ARMC8, HRAS, CDK18, ETV3L, UBE2Q2, SCARA3, GTF2I, SLC10A4, H1-10, PRR12, PLCB4, ZSWIM3, TMEM115, C2orf78, PPY, ATG4B, CPOX, TPP1, PLB1, HLA-E, TAS1R1, CLPTM1, SRSF3, CYP2W1, FCAMR, COMMD7, YIPF6, MCRIP1, TP53TG5, KCNIP3, UBAC2, RNF166, DUSP2, GZF1, RAB5A, PIGF, GOLPH3, TOR4A, IER5, PNRC1, BRAT1, SOX4, DMTN, SSTR3, CCNG1, PSTPIP1, INAVA, SORBS3, CA7, KRTAP26-1, SEMA3C, ZNF200, GHSR, GSTP1, C16orf86, CIMAP1B, LYL1, SLC22A11, TUBA1A, YIF1B, AZIN1, BRME1, RAB1B, UCN3, RNF215, FNDC4, SNX3, TSPAN18, SPRYD3, CCDC184, ALG13, DUSP9, DCUN1D5, CARHSP1, SFTPA1, PIDD1, CCDC90B, RPS2, SYP, TBKBP1, KCNT2, VCX3A, UTS2R, OLFM2, NKX6-2, CRACDL, MLXIPL, VGF, VAMP5, PTP4A3, PROCA1, NAGK, SRRM5, SCARF1, RAX2, FGD3, ST3GAL2, NKX6-3, CEBPD, E2F2, SLC16A5, RAPSN, RSPH4A, SUSD6, PHOSPHO1, LYPD3, SPEF1, ICAM5, NTSR1, DYNC1LI1, LAT2, WNT6, RPL23, TBC1D10B, CNN2, AP4S1, KDELR1, DBI, CCL4

Column: Table_3.XLSX-HLM-Unnamed_1
Caption: gene expression trends among the three samples (Figure 4A, Table 2, and Supplementary Table **3**)  Click here for additional data file
Genes (331): PRG4, CFAP53, ZDHHC4, ASB2, MTMR3, ZAN, TRPC1, CA2, TLCD4, USP6, KLHDC3, LMTK3, CIMAP1D, MBD6, RGS10, DNAAF5, IL23A, CTSF, ITGA9, C20orf96, CCL5, CXCL8, HMBOX1, DIO2, CXCR4, GUCY1A1, PLEKHS1, TRAK2, RBPJL, NEK7, SLC22A6, HBB, LMO4, ITM2B, GPM6A, KIF2A, ZFP42, IFRD2, ALG10, DNAJB2, C1QTNF1, CRABP1, MDC1, BLVRB, ZFP36, KIAA0753, CAMK2B, FOS, CCDC136, DLK1, TRIM75, MUC2, GAP43, CSAD, JAGN1, CA1, AKAP7, SFRP4, SLC17A7, SH3BP1, FGFBP1, TDRP, WDR20, CTNS, ING2, ZBTB7C, EPHB3, YBX1, PITHD1, PTPRA, LUC7L3, B2M, TRAPPC1, CRX, MYL12B, TRIP10, HECW2, ACVR1, CCL3L3, AGTRAP, GJB1, LARS2, SBK3, MARCOL, RPS11, GANAB, KIF19, TBC1D26, GFY, GCAT, IMPA1, PSG6, FARP2, UBXN4, HEMGN, CEP350, SRGN, PRPF19, TCHHL1, CNNM4, ACTB, ELN, PDCD6IP, CREBL2, MBD2, RFX4, ENTREP1, KPTN, LCN8, OR5C1, NOLC1, CCL4L2, SBNO2, CDHR2, SFMBT1, CCDC70, NUP205, ODF4, RSPO3, RSU1, TAB1, AVPR1B, COL13A1, STC1, ERICH5, PBDC1, NR2E1, CSK, G0S2, UBL7, MROH2A, FAM131C, TBC1D19, OS9, BCL2A1, CMTM3, GDPD5, WDR36, TMEM125, IRF2BP2, NYAP1, RANBP10, ACER1, CYP46A1, GH2, MARK2, OR51D1, TMEM255A, SIGLEC9, TPT1, ZNF57, RPN1, GALNT5, RNF183, ITCH, ZNF148, PPBP, ADNP2, TTC9C, KCNK16, SZRD1, F13A1, RPS16, TEAD3, SAT1, PODXL, KDM6B, STING1, UBE2E3, ATP6V1G1, SLC16A10, CELSR2, DENND1B, CMKLR2, CAVIN2, STPG4, S100A9, ANXA11, TNFRSF1A, RALYL, IFT54, NCOA4, CHCHD7, EDEM2, CD300C, TMEM37, HERC5, PSMA1, PTMA, PALM3, MS4A10, SNCA, CABP2, HADH, ARHGDIB, EME1, GOLIM4, FTL, GMPR, STMN4, RBM25, BBS4, CORT, RAB11A, RGS2, FAM174B, BTF3, PDE6D, FTH1, ECE1, TAL1, COX4I2, CD207, PRAMEF14, ALB, AGXT, RSL1D1, SPI1, CDH24, S100A8, FHDC1, PLPP3, RBM26, STIM1, CEP170B, CYP4A11, PROSER3, KNOP1, C1orf52, YPEL5, PFN1, JUND, NEFM, HBD, SPAAR, DPY19L1, IL27, TFDP1, NKX3-2, LRRC23, ACTG1, PLEK, TMSB4X, SERPINI1, VDR, RPGRIP1, CYP4F11, ARHGAP25, PF4, USP5, SETD3, BNIP3L, RASA4, EHMT2, SLC6A13, SLC46A3, PHF1, SPATA31G1, HMGN5, HBA1, WNT4, ADIPOR1, HSDL1, PAX4, CAMK2N1, PSG1, ALAS2, GTF2A1, LCE2D, MARCKS, SERPING1, GIMAP4, EIF1, PEMT, DES, LGALSL, PARVB, MBOAT2, NRGN, DBN1, LRRC38, DOC2B, ULK3, OR10G4, ODAD1, LMAN2, SNX11, NOL4, TRAF3IP3, NECAP2, KCNH4, NEDD1, KLK3, ASAP3, EYA2, BPIFB4, TEAD4, BASP1, MAGEA8, SMIM24, RGS18, NKAIN1, LSM5, OCEL1, KALRN, ODAD2, STT3B, PBXIP1, CCER2, ADAMTSL3, TPM3, TIAL1, TCEAL5, SULT4A1, BEX3, EMX2, NBL1, CCL3, RNASE10, LNPK, TRAM1, NTF3, SRC, OR2T8, SH3BGRL, HBA2, ASL, SRCIN1, CCDC117, VSTM1, FBXO33
